Paper: PMC10806268 (part 160 of 167)
Source: Rummagene, which extracts columns of genes from supplementary tables. Genes are given as human symbols even where the study used another organism, and not in the table's order.

Column: mmc5.xlsx-h_all_v2022_1_Hs_symbols-Unnamed_1337
Genes (76): ACVR2A, AHNAK, ALKBH1, AMN, ANKRD28, C1QA, CACNB1, CACNB2, CCL3, CCR2, CD83, CD99L2, CDC14B, CERK, CNOT9, CST7, DRGX, FBXL18, FGF18, FOXL2, GPBP1L1, H2BC8, HAMP, HMGA2, HOMER3, IFT140, ITM2C, JAM3, KAT2B, LIMD1, LMAN2L, METRN, MEX3A, MIDN, MND1, NCK2, NLRC4, OR11H1, OR5H2, PLCZ1, PRAMEF15, PSMB4, PSMF1, PTHLH, REL, RND2, RNF128, RPS18, SELENOI, SH3TC2, SIX3, SLC26A6, SMARCA4, SNRPE, SNX3, SORBS2, SOX2, SP3, SPP1, SREBF2, SV2A, TAF7, TGFBR1, THRB, TLR4, TNP1, TP63, TRIM11, UBE3A, UBXN6, VDAC3, VPS4B, WNK2, ZBTB10, ZNF708, ZNF732

Column: mmc5.xlsx-h_all_v2022_1_Hs_symbols-Unnamed_1338
Genes (75): ARHGAP44, ARMC2, ARMH3, BAG5, BCL2A1, BMP15, BMP6, BOD1, BPI, CACNB2, CACNB3, CCL3L1, CCL5, CDC14A, CDK2AP1, CENPH, CEP85, CHMP6, CUL4B, DCAF17, FASTKD4, FBXO38, FERMT3, GPR108, GRHL3, H4C14, HOMER2, IER3, KAT2B, KLF4, LACRT, LBH, LGR5, MADCAM1, MYO18B, NDEL1, NPEPPS, NR2E1, NUP62, OR4F17, OR4K5, PDCL3, PRAMEF14, PTH1R, RAB11A, RNASEL, RNF8, RPS19, RRAGD, RUNX3, SAP30, SHANK3, SKI, SLC6A1, SMARCB1, SMARCC1, SNAI2, SNPH, SNRPF, SOCS3, SOX4, SPI1, SRCIN1, SRF, SUDS3, TAF9, TGFBR3, TIMP1, TMEM38A, TNF, TP53, TSSK3, UCHL1, VHL, ZNF16

Column: mmc5.xlsx-h_all_v2022_1_Hs_symbols-Unnamed_1339
Genes (77): BAG3, BMP2, BOK, BPGM, CACNB3, CACNB4, CALM1, CALM3, CAMK2D, CCL19, CCL4, CCNB2, CDT1, CH25H, CHID1, CHMP4C, COG8, CUL3, DEGS1, DEPTOR, DOCK7, FGF17, GPR68, H3C8, HOMER1, HORMAD1, HSFY1, ITCH, JAM3, MOSMO, MTSS2, NAPA, NETO2, OLFM2, OR2H2, PCLAF, PSRC1, QARS1, RAP2C, RELA, RHBDF2, RIC3, RNF10, RPS20, RRP1, RRP36, SAMD1, SGK1, SIX3, SLC1A1, SLC6A4, SLC7A1, SMARCA2, SMARCC2, SNRPG, SNX27, SOCS3, SPINK1, SPPL2B, SRC, SRY, STMN4, TAF10, TCL1A, THBD, TIMP2, TMF1, TNFAIP3, TPR, TRMT11, TRPM8, TRPV1, UCN, UGT2A2, VNN1, VPS4B, ZNF17

Column: mmc5.xlsx-h_all_v2022_1_Hs_symbols-Unnamed_1340
Genes (78): ASPSCR1, B4GALT5, BAG2, BAG5, BNIP3, BTAF1, C1QA, CACNB4, CASK, CAV1, CCL21, CCL5, CCNE2, CDC42BPA, DIXDC1, DUSP22, ELOVL6, FGF16, FZD5, GALNT14, GALR2, GPHRA, GPRC5A, GRIP2, H2AB1, IQSEC1, ITCH, KIAA0586, LGALS9C, LRRC47, MAD1L1, MEIG1, MOB2, MRPL41, MRPS35, MYCBPAP, NDEL1, NETO1, NOG, NR2C1, NUAK2, OR4K15, OR51G1, P2RY12, PICK1, PINK1, PLEKHF2, RAB1A, RELB, RPS21, SAMD1, SLC1A2, SLC4A5, SMARCA4, SMARCD1, SMPD1, SOX9, SPECC1, SPHK1, SPP1, SRD5A1, TAF12, THBS1, TIMP3, TNFAIP6, TRIM21, TRIM24, TSC22D4, TSN, TTBK1, TTLL13, TYROBP, UGCG, UNC93B1, UXS1, VRK2, ZNF18, ZPR1

Column: mmc5.xlsx-h_all_v2022_1_Hs_symbols-Unnamed_1341
Genes (79): AFAP1L2, AP3B1, APOBEC3G, ATG5, BAG3, BID, BMP7, BRCA2, CAB39L, CAMK2B, CAMK2G, CCL7, CDC42, CNTN2, CXCR4, DDX18, DHX58, DLGAP5, DSCC1, GPBP1, GPR65, GTPBP10, H2BC6, HESX1, HGS, HMCES, HMCN1, IQGAP1, ITGB1BP1, MAD1L1, MED25, MIA, MLIP, NAA15, NLN, NR1H2, NR2C2, NRP2, OR11H2, OR8J3, PDLIM7, PIAS2, PIP4P1, POLR3D, PTPRC, QRICH2, RAB1B, RAB2A, RGS20, RHBDF2, RPS23, SEC22B, SKIL, SLC1A3, SLC6A9, SLIT2, SMARCB1, SMARCD2, SOAT1, SOX11, SPRR2A, SRC, SRD5A2, ST3GAL1, TEKT3, THY1, TIMELESS, TIMP4, TMEM109, TMPRSS5, TNF, TNFRSF1B, TSC1, UGDH, UPF1, VDAC1, XPC, ZDHHC14, ZNF19

Column: mmc5.xlsx-h_all_v2022_1_Hs_symbols-Unnamed_1342
Genes (78): ACD, ACVR2B, AIDA, BAG2, BEND5, BMP2, BMP6, BRDT, BUD31, CACNG1, CAMK2D, CARD14, CASP6, CASP8, CCL8, CDH1, CKAP5, CLEC7A, COLEC12, CPNE6, CSKMT, CX3CL1, DBF4B, DPF2, FASTKD5, GDF5, GLYR1, GTPBP1, IPO4, ITM2C, KAT2B, KIF18A, MAPK8IP1, NEURL1, NKX2-1, NKX3-2, NOP14, NOX5, NRP1, NRP2, OR51B4, OR8J2, OTUD7B, PIGQ, PIP5K1A, PIWIL1, PLA2G4C, RAB3A, RIMKLB, RPS24, RTN4R, SCIN, SEH1L, SERPINA7, SIGLEC1, SLC16A2, SLC25A23, SMARCD3, SOD2, SPI1, SPTA1, SRI, TBX18, TIMP3, TNFAIP3, TNR, TRAF6, TSNAX, TTLL3, TUBA1C, UGT8, USH2A, USP13, ZNF20, ZNF239, ZNF439, ZNF658, ZSCAN18

Column: mmc5.xlsx-h_all_v2022_1_Hs_symbols-Unnamed_1343
Genes (75): AAGAB, AARS2, ACTA1, AKAP5, ALG3, BHLHE40, BIK, BMP2, BMPR1A, BRAF, BRCA1, C1QBP, CALR, CCL11, CCN4, CD3E, CERS5, CREB3L1, DERL1, DYNC2H1, ELAC2, IST1, JMJD4, MKKS, MYOCD, NR1D1, NR1I2, NREP, NRIP1, NRP1, OBSCN, OR51B2, PLA2G6, PRP4K, PSMB10, RAB3B, RAE1, RDH16, REST, RPS25, SEC22B, SF3A2, SHH, SIGLEC10, SKP2, SLC12A6, SLC39A7, SLC4A3, SLC8A1, SLIRP, SLMAP, SMARCA5, SMARCE1, SNCA, SORL1, SPINK1, SPRY4, SPSB1, SRC, SS18, TBL1X, TBL1Y, TLR2, TNFRSF1A, TPBG, TRO, USH2A, USO1, USP42, VCL, XRCC3, ZBED2, ZBTB10, ZNF182, ZNF276

Column: mmc5.xlsx-h_all_v2022_1_Hs_symbols-Unnamed_1344
Genes (74): ACKR3, ALKBH1, AP3B2, BCL2L1, BMPR1B, BNIP3, BOK, C3, CAMK2G, CANX, CAV1, CBFA2T3, CCL13, CDK15, CFAP107, CFAP410, CLOCK, CLRN1, CLTCL1, CXCL12, DPF1, ELOC, EMILIN2, ENTPD5, H4C6, KL, LDB2, MUL1, MUS81, NKAP, NKX2-1, NLRP12, NOX5, OFD1, OR4C5, PGLYRP1, PHOX2B, PINK1, PLA2G10, PLPP2, PPP1R1B, PRSS56, PSRC1, PTPRO, RAB4A, RGN, RPS26, RPTOR, SFI1, SLC1A4, SLC25A20, SLC4A7, SLC9A1, SMARCC1, SRC, SREBF1, SRI, SUMO3, SYMPK, SYN3, SYNGAP1, TLR4, TNFRSF1B, TRIM21, TRIP4, TRPS1, UPF3B, USP10, VDR, VPS37B, ZBED1, ZDHHC14, ZFP36L1, ZNF22

Column: mmc5.xlsx-h_all_v2022_1_Hs_symbols-Unnamed_1345
Genes (75): ADIPOQ, ANGEL2, ARID5B, BAX, BRCA1, CA5A, CALCA, CAMLG, CASP8, CAV3, CCL14, CD44, CDK5R1, DHX35, DISP3, ELOB, ENTPD7, F8A1, FBXO11, GLP2R, H2BC17, HAUS8, INTS3, KCNAB1, KEAP1, LHX4, LMNB2, MAIP1, MKKS, MTMR4, MTMR6, MYADM, NOL3, NR1D1, NR2E1, OASL, OGT, OR52P1, PICALM, PLPP3, PRSS41, RAB5A, REV3L, RPS27, SAP130, SLC10A1, SLC1A1, SLC1A5, SLC4A8, SLIT3, SMARCC2, SMC1A, SNAI1, SOCS2, SOX9, SPARCL1, SREBF2, SRF, SRGAP2B, SSTR4, STAT1, STEAP4, TBC1D17, TLE1, TNFSF18, TOP2A, TRH, TWIST1, UBE2O, UPF3A, VASP, VEGFA, YIPF5, ZNF23, ZNF93

Column: mmc5.xlsx-h_all_v2022_1_Hs_symbols-Unnamed_1346
Genes (76): ACTL6A, ADGRV1, ADIPOR2, AHNAK, ANTXR1, ATP13A3, BMP4, BMPR2, BRAF, CAMP, CAPG, CCL15, CDC7, CDK15, CDY1, CFLAR, CLOCK, CNOT8, CUL7, DENND2B, ELMO2, FZD1, GAL3ST4, H3C6, HMBOX1, LDB1, LMAN2L, LRCH3, MAP3K13, MPV17L2, MTMR7, MUC5AC, MYOT, NAA50, NCEH1, NECTIN1, NMI, NOL3, NRIP1, OR51G2, OR52N1, PLAA, PPP1R11, PRAM1, RAB5B, RFC1, RNF14, RPL23, RPS27A, RUNX3, SLC11A1, SLC1A6, SLC25A22, SMARCD1, SMURF2, SOD2, SOX1, SPAG1, SRF, SST, STAT2, TLE2, TMF1, TNFSF4, TP53, TRIM49, TRPM2, TSC1, TSR2, UBL4A, USO1, VCAM1, VEGFC, ZNF205, ZNF24, ZNF628

Column: mmc5.xlsx-h_all_v2022_1_Hs_symbols-Unnamed_1347
Genes (74): AIMP2, APOBEC3B, ARHGAP18, ARHGEF2, ARHGEF7, BBS1, BMP3, BMP5, BNIP3L, CARNS1, CARS1, CCDC51, CCL16, CDK1, CER1, CIDEC, CLDN5, CTU1, EIF3A, FERRY3, FXR2, FZD7, GDF5, GOLGA8S, IL33, LATS1, MANEA, MTMR4, NLRC5, NRXN1, OR51E2, OR5AL1, P2RY12, PAAF1, PHLDB2, PICALM, POLR1B, PROM1, RAB6A, RFC2, RNF7, RPS28, RUNX2, SEMA7A, SLC12A2, SLC2A1, SMARCD2, SNAI2, SNX27, SOX2, SPAST, SPRYD3, SRPX, SSTR1, STAT3, TFAP4, TLE3, TMEM38A, TP53BP2, TRIM21, TSC2, TSG101, TYMS, UBA52, USP9X, VAMP4, VCL, VHL, VTCN1, ZFAND1, ZFP36L1, ZNF217, ZNF26, ZNF30

Column: mmc5.xlsx-h_all_v2022_1_Hs_symbols-Unnamed_1348
Genes (77): ACOD1, ACVR2A, ADTRP, ALKBH1, AMN, AXIN1, BAG3, BBS2, BRCA2, C2CD5, CAPN3, CCL17, CD27, CLEC3B, CNOT9, CORO6, CYSLTR2, DAP3, DNAJA3, ENTPD4, FZD8, GALNT12, GGTLC2, GOLGA8J, KATNAL2, KIF3B, KIRREL2, MAGED4, MAP4K2, MICALL2, NCF1, OR10G6, OR4P4, PICALM, PSMB11, RBM10, RDH14, RFC3, RPL14, RPS29, SAP30L, SLC16A1, SLC25A22, SLC2A2, SLIT2, SMARCA2, SMARCD3, SOCS3, SOX3, SP1, SPG7, SPHK1, SRSF9, SSTR2, ST3GAL4, STAT1, STAT4, STAU1, STX16, STX7, TBC1D17, TFPI, TLE4, TNFSF11, TP53AIP1, TP73, TRAF4, TRPM8, TRPV1, TSHB, TXNDC2, VEGFA, WDR26, WNK1, ZNF2, ZNF28, ZNF551

Column: mmc5.xlsx-h_all_v2022_1_Hs_symbols-Unnamed_1349
Genes (78): ACBD5, AGBL4, ANXA9, ARHGEF5, AXIN1, BAG2, BAP1, BCL11B, BEND3, BMP4, CAPZB, CBFA2T2, CCK, CCL18, CD101, CD4, CD44, CELF6, DDX59, ERI1, FIGNL1, GOLGA8T, GRTP1, GSDMD, H4C13, ISG15, KDM5C, KIAA0753, KRIT1, LMAN1L, LONP1, MAGEA9B, NOL4, OR4C15, OR4F5, OVOL2, PGLYRP4, PITPNM3, RAB13, RAB1B, RAB7A, RFC4, RNF8, RP1L1, RRBP1, SLA2, SLC25A12, SLC2A3, SLC34A1, SLC6A9, SMARCA4, SMARCE1, SOX4, SP100, SPTA1, SSTR3, SSTR4, STAT3, STAT5A, STK3, STX10, TBX18, TET1, TGFB1, TGIF2LX, TLR4, TMEM109, TNF, TPD52L1, TSHR, TYROBP, USP17L2, VEGFC, WDR73, WNT1, ZNF322, ZNF541, ZSCAN20

Column: mmc5.xlsx-h_all_v2022_1_Hs_symbols-Unnamed_1350
Genes (76): ACVRL1, ANTXR1, APBA3, AXIN2, BECN1, BLK, BMP15, BMP6, CAMLG, CAPN3, CCL19, CD177, CDK5R1, CEP350, CGNL1, CPNE3, DENND2B, DGKI, EDF1, EEFSEC, EIPR1, EPC1, FZD1, FZD3, FZD9, GGPS1, GOLGA8K, GPAM, H3C11, HGS, IKBKE, MOB3B, MYL7, MYOCD, NIPAL2, OR2A4, OTULIN, PRMT9, RAB27A, RFC5, RNF14, RPUSD4, RTP3, RUVBL1, SARS1, SERPING1, SIX1, SLC25A20, SLC25A23, SLC2A4, SLC4A1, SLN, SMARCB1, SNAI1, SOX5, SPATC1L, SPI1, SPRING1, SPTAN1, STAT5B, STK4, TGFB1I1, TNFAIP6, TPT1, UCK1, UCN, USP17L15, USP2, VIM, WNT2, ZDHHC11, ZDHHC18, ZFP36L1, ZNF32, ZNF616, ZNF705D

Column: mmc5.xlsx-h_all_v2022_1_Hs_symbols-Unnamed_1351
Genes (74): AACS, ABTB1, AJUBA, ALDH1A2, ARHGEF5, AURKB, AXIN1, BAZ1B, BBS4, BCAR1, BCL2L2, BPGM, BRD9, CAMKMT, CANX, CASP3, CCL20, CCR2, CD28, CDK5R2, CELF5, CEP170, CREB3L1, DGAT1, DRC9, FBH1, FBXO31, FZD1, FZD4, GBA2, GDA, H2BC9, HIRA, HOMER1, HSP90B1, IDI2, KL, KLF7, MRPL57, NADK, NCK2, NEURL1, OR4A5, OR4K1, RAB27B, RNF135, RNMT, RTN4, SART1, SAT1, SELENOO, SIX3, SKIC3, SLC25A31, SLC2A5, SLC39A7, SLC6A4, SLC9A1, SNX22, SOX9, SPTB, STAT1, STAT6, STK11, TGM2, TMC5, TP53, TSPAN8, UFD1, USP17L3, VLDLR, WNT3, ZNF33A, ZNF468

Column: mmc5.xlsx-h_all_v2022_1_Hs_symbols-Unnamed_1352
Genes (78): ACTB, ANTKMT, ARHGAP24, ATXN2, AXIN2, B4GALT3, BMP7, C14orf93, CALCR, CARD11, CCKAR, CCL21, CD3E, CD6, CLTCL1, CRADD, FHL5, FRMD5, FZD4, GABBR2, GOLGA6C, GSDMD, H3C1, ING5, LRRC4B, MACIR, MAGI2, MYOZ1, NHEJ1, NHERF1, NOX5, OR4A16, OR6J1, PELI1, PERP, PRPF4, PTPN2, RAB5C, RABEP2, RFT1, RGN, RILP, RNF7, RNFT2, RPS6KL1, RUNX1, SCGB1A1, SECISBP2, SHISA7, SKI, SLC3A1, SMARCC1, SOCS5, SOX1, SOX10, SPN, SPTBN1, STAT2, STAU1, STK3, STX1A, THBD, TLN2, TPR, TRAF1, TSPAN6, TWIST1, USP17L5, VTN, WASL, WDR82, WNK4, WNT5A, ZDHHC11, ZFP36L2, ZMYND15, ZNF160, ZNF33B

Column: mmc5.xlsx-h_all_v2022_1_Hs_symbols-Unnamed_1353
Genes (78): ADIPOQ, B4GALT2, BAP1, BCL3, BHMT, BMP2, BORA, CCL22, CEP19, COG3, CYBRD1, DCAF11, DDRGK1, DRC7, EIF4E2, FGF18, FZD8, GOLGA6D, GOLPH3, HACD1, JAM3, LDB1, MAIP1, MEGF11, MTA1, MYRF, N4BP1, NEK4, NLRP12, NR1D1, NR1H2, NR2C1, ODAD4, OR4A15, PPP1R15B, PRPF3, PRR5L, PRXL2A, PSMB3, RAB1A, RAC1, RIOK1, RNF122, RP9, SEPTIN7, SHISA9, SLC11A1, SLC4A1, SMO, SOX11, SOX2, SPAG16, SPRR2A, SPTBN2, STAT3, STC1, STK4, STRADA, STX3, SYAP1, SYN3, THBS1, TMEM223, TMSB4X, TNFSF4, TP63, TRAF2, TRAF4, TRIB3, USP17L12, VASH2, WNK3, WNT3A, WNT7A, ZNF35, ZNF622, ZNF835, ZNFX1

Column: mmc5.xlsx-h_all_v2022_1_Hs_symbols-Unnamed_1354
Genes (77): AIF1L, ATG9A, AURKA, BCL6, BMPR1A, BPI, CALCA, CALCR, CCL23, CCL5, CD80, DYSF, EOMES, FAM50A, FERMT3, FIZ1, G6PC2, GGTLC1, GOLGA8M, HSP90B1, ISG15, KIF20B, L3MBTL4, LONP2, MEGF10, MLIP, MMRN2, MOAP1, MYADM, NAV3, NCK2, NDRG4, NKAIN1, NOG, NUAK1, NUP85, OR10W1, PCDH15, PER2, PNPT1, PPFIA1, RAB13, RAC2, RASSF5, RHBDD1, ROCK2, RPGR, RTP3, RUNX3, SKIC8, SLC39A10, SMARCD1, SMPD1, SOX15, SOX3, SRC, STAT4, STIM1, STX4, SUPT4H1, THOP1, TMC7, TNF, TNFRSF4, TRAF3, TYROBP, UBA5, USP17L30, VEGFA, VGLL4, WEE1, WNK2, WNT7B, ZFYVE9, ZKSCAN1, ZNF799, ZPR1

Column: mmc5.xlsx-h_all_v2022_1_Hs_symbols-Unnamed_1355
Genes (76): ARHGEF2, ATAD3B, ATP13A3, BBS10, BMP5, BMP7, BMPR1B, CARD11, CASP3, CBFA2T2, CCL19, CCL24, CD86, CDC6, CNTNAP1, CRLF1, CYP4F11, DAGLA, DNAL1, DUOXA1, EDA2R, EHMT1, FASTKD3, FZD1, GRHL2, GUCA1C, H4C9, INHBE, KIF23, LARGE1, LHX4, LPCAT1, MASTL, MBTPS1, MCOLN1, MTMR2, PICALM, PTCH2, RAC1, RAC3, RPL3, RRP36, RRP9, SHOC2, SLAMF1, SLC5A1, SMARCD3, SNAP25, SOCS5, SOX12, SOX4, SRC, SRP19, STAT5A, STK11, STXBP1, SUPT5H, SYNDIG1, TGFBRAP1, TIMP1, TMBIM1, TNFAIP1, TRAF5, TRAPPC9, TRH, TUSC3, TXN, UBE2B, UBE3C, USP17L26, UTF1, VHL, WNT10B, ZC3H8, ZNF37A, ZNF625

Column: mmc5.xlsx-h_all_v2022_1_Hs_symbols-Unnamed_1356
Genes (77): ACVRL1, AJUBA, ATP8B4, ATRN, BMERB1, BMPR2, BST2, CALM1, CALM2, CBFB, CCL21, CCL25, CHRDL1, CPNE1, CUL4A, DCTPP1, EDEM1, EZR, GAS7, GBF1, GFI1B, ITCH, KLHL21, LONP2, LRSAM1, MFHAS1, MIDEAS, MYH14, MYOT, NCF1, NTN1, OR2AE1, PARP9, PDZD7, PIP4K2B, PRAMEF14, PTAFR, PTS, RAB33B, RAD17, RAD51B, RECK, RGS6, RILP, RNF5, RPL3L, RRAGC, SLC16A1, SLC25A44, SLC35E1, SLC52A2, SLC5A3, SMO, SNCA, SOX5, SP1, SRMS, SRP54, STAT5B, STX4, STYX, SUPT6H, TIMP2, TLE6, TNFAIP3, TRAF6, TRPM2, TTLL2, UCN, USP17L25, VAPA, WNK1, WNT1, WNT9A, ZNF700, ZPR1, ZSCAN21

Column: mmc5.xlsx-h_all_v2022_1_Hs_symbols-Unnamed_1357
Genes (75): ABCD3, ANGPTL6, ATAD5, BCL7A, BMP4, BMP6, BST1, CASP3, CD34, CDC20, CFAP69, CLDN1, CXCL6, DBF4B, DDX18, DEDD, FEZ2, FXR2, GLRA3, GPAA1, H2AC14, HASPIN, HERC1, KIRREL3, LRAT, MARVELD3, MOB1B, MXD3, N4BP1, NAA60, NOD2, NUMB, OR4F16, PDHX, PIK3R3, PUM1, RAD51, RAD54L, RALA, RECQL5, RILP, RPL4, SESN2, SHANK3, SLC25A23, SLC6A1, SMARCA1, SMARCA2, SNCG, SOX9, SP2, SRPK1, SRR, STAT6, STEAP4, STXBP3, SUPV3L1, TBC1D10A, TIMP3, TNFAIP6, TNFSF18, TRPM2, TSC1, TYMS, UCP2, USP17L1, VAMP2, VIM, WLS, WNT2, WNT9B, ZC3H8, ZNF41, ZNF439, ZNF830

Column: mmc5.xlsx-h_all_v2022_1_Hs_symbols-Unnamed_1358
Genes (76): ABCC8, ABCD4, ACTA2, ADM2, AKAP6, BAG3, BMP5, BST2, CCDC51, CDS2, COG3, CPNE3, CUL5, CXCL11, DHRS3, DHX34, FEZ1, FOXN1, H2BC3, HTRA3, IFT56, IL33, IMMP2L, ITGB1BP1, JHY, KALRN, KCTD10, MAP2K4, MED22, MFN2, MRPL17, MZF1, NTNG2, PDGFD, PHOX2B, PTGDR, RAD51C, RINT1, RPL5, SCAF11, SCRT1, SLC24A1, SLC6A2, SLC8A2, SLC8B1, SLX4, SMARCA2, SMARCA4, SNTA1, SOCS1, SOD2, SOX10, SP3, SPEF2, SRPK2, STC1, STK40, SYDE1, TEKT1, TIMP4, TNFRSF1A, TRPT1, TSC1, TSC2, UBE2D1, UQCC3, USP17L28, VAMP7, VCP, VGLL4, VIP, WNT3, XBP1, YBX3, ZMYM5, ZNF486

Column: mmc5.xlsx-h_all_v2022_1_Hs_symbols-Unnamed_1359
Genes (73): ACVR1, BAG2, CALM2, CAMK1, CARD9, CASP8, CCND2, CD19, CD36, CXCL5, ESPN, H4C5, HERPUD1, HLTF, INHBE, IQCB1, KIF14, KRT36, LPXN, LRRFIP1, MAP6D1, NDUFAF2, NDUFAF5, PEX2, PHLDA2, PIP5K1A, PTGDS, RAB11A, RAB29, RAD51B, RAP1A, RPL6, S1PR2, SDHA, SLC25A22, SLC6A3, SLC8A1, SLC8B1, SLITRK2, SOD1, SOS1, SOX11, SOX7, SP4, SPIRE2, SRGAP2C, SRPRA, STK11, STK33, STRIP1, SURF4, SYNDIG1, TBXT, TGIF2LY, TLL1, TNFRSF1B, TRAPPC9, TRIM21, TRIM41, TRPM3, TSEN2, TSHB, TTBK1, UBA5, UBE2D3, UBE3C, USP17L10, VDAC1, WNT11, WNT5A, XCL2, XDH, ZNF43

Column: mmc5.xlsx-h_all_v2022_1_Hs_symbols-Unnamed_1360
Genes (76): ACVR2B, APOO, ATG10, AURKB, BNIP3L, BTC, CALM1, CBLN1, CDC25B, CYB5B, DPM1, DTNBP1, ECSCR, EDEM1, FOSL1, H2AC8, HYAL3, KIAA0319L, LOXL3, MAGED1, MCM8, MOK, MYPN, NIPAL2, NKD1, NME5, NR4A3, NSUN3, OR6N2, PARP9, PEX5, PGAP1, PHACTR4, PHLDB2, RAB3D, RAP1B, RAPGEF2, RORA, RPL7, SENP7, SLC8A1, SLC8A3, SMARCA4, SOCS6, SOS2, SOX15, SP100, SSBP1, ST13, STX4, SUV39H1, SYAP1, SYK, TACC1, TLL2, TMEM88, TNR, TSHR, TSSK1B, TUBGCP6, TUSC3, UBE2I, USP14, USP17L24, USP17L29, USP34, VGF, WASF1, WNT6, XCL1, XDH, XRCC2, YTHDC1, ZNF45, ZNF479, ZNRF3

Column: mmc5.xlsx-h_all_v2022_1_Hs_symbols-Unnamed_1361
Genes (76): ACRBP, ALKBH8, ARL14, BMP7, CALM3, CD19, CDC27, CDK5R2, CH25H, CHCHD7, CLOCK, CREB3L1, CX3CL1, CYP7B1, DEFA1B, DOCK4, DPM2, FHIP1B, FOXL2, GDF15, GPRASP1, H1-10, H4C4, HERPUD1, ITCH, KMT5C, LOXL3, LTBP4, NKD2, NR4A3, NRIP2, OR1D4, OR6K2, PDZD7, PIGM, PIP5K1B, PTGER4, PYCR1, RAB34, RAD51D, RAP2A, RHPN2, RIPPLY1, RPA1, RPL7A, SDHB, SERPING1, SET, SLC35E1, SLC9A1, SMARCB1, SORL1, SOX12, SOX2, SRCIN1, SSRP1, STAT1, STXBP1, STYXL2, SUMO1, SYK, SYT15, TADA2A, TAF1, TMC5, TP53, TRADD, USP17L24, USP17L5, VIP, WNT7A, XRCC5, YY1, ZBTB25, ZNF697, ZNF703

Column: mmc5.xlsx-h_all_v2022_1_Hs_symbols-Unnamed_1362
Genes (75): ADAM17, AICDA, AKAP6, ALDH18A1, ALDH5A1, ANKRD27, ATAT1, BMP7, CAPRIN2, CD81, CDC42, DDX21, DLG5, DOCK7, FGF23, FRAS1, GLRA3, H2BC7, IFT140, KDM2B, KMT2D, KSR1, L3MBTL2, LRRC8E, MACROH2A1, MTDH, NFKBID, NHERF4, NMI, OR2T7, PGAP3, PIP4K2B, PLCZ1, RAF1, RAP2B, RIPK1, RNF135, ROPN1L, RPA2, RPL8, SCGB1A1, SDC1, SDHC, SFPQ, SLC11A1, SLC6A4, SMARCC1, SOCS6, SOX4, SP1, SPAG6, SPI1, STAT2, STK3, STXBP3, SYT1, SYT16, TAF1, TAF9, TBC1D10A, TBX19, TMF1, TNFSF4, TP53BP1, TWIST1, UNC5A, USP17L13, USP34, VIPR2, WASL, WNT7B, YY1, ZC3H12A, ZFP36, ZNF66

Column: mmc5.xlsx-h_all_v2022_1_Hs_symbols-Unnamed_1363
Genes (75): ADTRP, APOBEC3B, ARHGAP32, ASAP2, B4GALT6, BOK, CALCR, CASTOR2, CCRL2, CD1D, CD81, CFAP74, CXCL12, DDRGK1, EIF4A3, ELL3, ENOPH1, FBXO11, FDXACB1, FKBP6, GALNT11, GDF3, HSD17B8, KNDC1, LDLRAD4, MAP3K7, MTA2, NOG, NR0B2, NR1H2, OR2L5, PCGF2, PRR7, RAB34, RAB6C, RALA, RARA, ROCK2, RPA3, RPL9, S100A14, SELENBP1, SEMA7A, SETDB2, SFRP1, SLC12A2, SLC12A3, SLC6A6, SMARCC1, SNX25, SP2, SPIB, STAT5B, STK4, SULT1A3, TACR1, TACR2, TAF2, TAOK2, TBX18, TMPRSS2, TNFSF12, TPBG, TRPM3, TRPV1, TSSK6, TTC29, TXN, USP17L11, WLS, WNT3A, WNT8A, YEATS4, ZC3H12A, ZNF69

Column: mmc5.xlsx-h_all_v2022_1_Hs_symbols-Unnamed_1364
Genes (75): ADAM17, ADTRP, B4GALT5, BMP8B, BMPR1A, BRCA1, BRIP1, BSG, CD36, CD40, CDA, CEP290, CLEC3B, CLSTN3, CYBRD1, DDRGK1, DHRS3, DIXDC1, DPF3, H2BC15, HAVCR2, HMGN5, INTS4, KHDC1, KIF20B, KLF16, MACIR, MLST8, NAF1, NAV1, NCF1, NCK2, NLRC4, OR2G3, ORAI2, PGAP1, PIP5K1A, PPP1R9B, PRAMEF14, PRDM1, RALB, RARB, RNF144A, RPL10, RPL26, SAPCD2, SDHD, SGPL1, SLIT2, SMARCC2, SOX11, SOX9, SP3, SPRTN, STATH, STX1A, TAF4, TAL1, TBC1D10A, TBX1, TET1, TMEM259, TNFSF9, TPT1, TRAPPC13, TSPYL5, TYK2, UXT, VDR, VSNL1, WNT8B, YWHAG, ZNF251, ZNF670, ZNF70

Column: mmc5.xlsx-h_all_v2022_1_Hs_symbols-Unnamed_1365
Genes (73): ABCC8, ACTA2, ADAM12, AP1S2, ARL6, ATG12, BMPR1A, C4BPA, CALM3, CEP295, CNOT12, CREB3L1, DAGLA, FBXO11, FIBCD1, FUZ, GAN, GPATCH3, GRPEL1, H3C7, HAVCR2, KBTBD13, LHX4, LONP1, MAIP1, MFHAS1, MRPS14, NAA25, NOG, NOL3, NOLC1, OBSCN, ONECUT2, OR2G2, PLA2G10, PLA2G6, PRODH2, PROK1, RARG, RIPK2, RIPOR2, RNF144A, RNF40, RPL11, RPS3, SEMA5A, SFRP2, SLC6A7, SLIT1, SMARCC2, SMARCD1, SNCAIP, SOX10, SOX13, SP100, SP4, SPMIP6, SREBF1, STARD3NL, STX4, TACR1, TAF3, TAF4B, TBXAS1, TMC7, TNF, TYMS, TYRO3, VEGFA, WNT10B, YWHAH, ZNF670, ZNF74

Column: mmc5.xlsx-h_all_v2022_1_Hs_symbols-Unnamed_1366
Genes (75): ABHD8, ACOD1, AP1M1, BMPR1B, CD276, CD53, CEP295, CTIF, DPH6, DTNBP1, EEA1, FADD, FEZ1, FHDC1, FOXL2, GDF15, GPSM3, H2AC4, HDAC10, HNF1A, ITGB1BP1, KALRN, KATNAL1, KCNIP4, KREMEN1, MAP3K7, MEGF10, METTL18, MID1IP1, MSC, MTA1, MYOCD, OPA3, OR2C3, PCIF1, PIP5K1A, PLAAT4, POLR2M, PTK2, RAN, RNF185, RNF40, RPL12, RPS6KA1, SEMA6D, SFRP4, SLC6A8, SLIT3, SMARCD1, SMARCD2, SNPH, SOX11, SP100, SPAG9, SPATA22, SPG11, SPPL2A, SREBF2, STXBP1, TAF5, TCF7L2, TNFAIP1, TPTE2, TSC1, TUSC3, TYROBP, UBASH3B, USP17L27, VAMP2, VHL, WNT1, WNT11, ZAP70, ZFP91, ZNF75D

Column: mmc5.xlsx-h_all_v2022_1_Hs_symbols-Unnamed_1367
Genes (73): ACP4, ADAM17, ADGRB1, ADGRV1, ARRDC1, ARTN, BAG4, BMPR2, BOLL, CAMK2A, CHPF, CRIPTO, CUL3, EZR, FOXL2, FRMD7, FRMPD4, GARIN1B, GLRA3, GPR63, HMGA2, IL36R, ISG15, KEAP1, KIRREL2, MIDN, NAF1, NECAB3, NLRP12, NR2E3, NUP214, PIP4K2B, PPFIBP1, QARS1, RAB29, RAP1A, RB1, RPL13, RPS6KA3, RPS6KA5, SDR42E1, SEC14L1, SFRP5, SLC25A16, SLC6A9, SMARCD2, SOX14, SOX15, SPG11, SPI1, SPX, SRF, SSH2, STXBP3, SUPT6H, TAF6, TBX1, TNFAIP3, TOMM40L, TSC2, TSLP, TTLL4, UBASH3B, UBB, UBE2D1, ULK1, USP17L4, VCPIP1, WNT2, WNT2B, ZFP36, ZNF682, ZNF75A

Column: mmc5.xlsx-h_all_v2022_1_Hs_symbols-Unnamed_1368
Genes (73): ACTN4, ADIPOQ, AJUBA, ARID4A, BAIAP3, BCAR1, BCAT1, BDKRB2, BLK, BLTP1, BOLL, BPIFB1, BRSK2, BSG, C4BPB, CALM2, CARS2, CASR, CCDC170, CFAP43, CNTN2, CUL7, DTNBP1, FASTKD4, FBXO38, FEZ1, FGF18, FSCB, GJA10, GOLPH3, GPRASP3, H2BC10, HAP1, IKBKG, IL33R, LZTS3, MAVS, MCU, NHERF1, OR5V1, PDE4DIP, PIAS1, PLA2G6, PRDX2, RAB11FIP1, RAP1B, RPL15, SCIN, SCX, SLC6A11, SLC8B1, SMARCD3, SNAI2, SP1, SPI1, SPINK1, SRPK1, STK33, SURF1, TACR1, TAF7, TNFRSF1B, TRPV1, UBE2B, UBE2D3, USP17L8, WNT3, WNT9A, ZNF16, ZNF502, ZNF76, ZNF764, ZRANB3

Column: mmc5.xlsx-h_all_v2022_1_Hs_symbols-Unnamed_1369
Genes (76): ABCC8, ADIPOQ, ARMC2, B3GNT9, CAMK2B, CAPRIN2, CBX2, CDC14B, CUL5, DGKZ, DRC2, EIF4A3, FOSL1, GAL3ST2, GAL3ST3, GPR37L1, H4C1, HESX1, HIVEP3, HMGA2, IGSF21, IL38, ISX, KLF5, KLF9, MAPKAPK2, MED22, MORF4L2, MRPL24, NCALD, NLRC5, NR1D1, OR2B2, OSMR, PABPN1, PHACTR4, PLAA, PTGES2, PTK6, PUM1, QDPR, RAP2A, RB1CC1, RGP1, RPL17, RRM1, RUFY1, SELE, SLC6A12, SMARCD3, SMARCE1, SPARC, SPIB, SPP1, SRPK2, SRSF6, STARD13, STX7, TAF1C, TBL1X, TCF7L2, TMBIM6, TNP1, TRPM3, TSG101, UBE2L3, UCN, ULK1, UNC5A, UXT, WDR46, WFS1, WNT5A, WNT9B, ZBTB16, ZNF79

Column: mmc5.xlsx-h_all_v2022_1_Hs_symbols-Unnamed_1370
Genes (75): ACVR2B, ALX1, ANP32E, ARHGEF2, ATP5IF1, BCAT2, BRCA1, BST2, BTK, C5, CALM1, CDC14B, CEP57, CHD6, CLDN1, CST7, DDRGK1, FGF16, FRMD5, GDF3, H4C2, HELB, HS1BP3, LRIG2, MADD, MAPK12, MUL1, NSD2, NTN4, PCGF6, PHAF1, PLOD3, POFUT3, PPT2, QRICH2, RAP2B, RETNLB, RGP1, RGPD5, RNF103, RNF40, RPL18, S1PR2, SELP, SEMA5A, SLC19A3, SLC39A8, SLC6A13, SMARCE1, SOCS5, SON, SPINK1, SPX, SRC, SRY, SVIL, TACR3, TAF1B, TAF9, TBX5, TCL1A, TEK, TLR10, TMPRSS13, TNP2, UBE3A, UCP2, USP44, UXS1, VEZF1, WDFY1, WNT6, XBP1, ZNF765, ZNF80

Column: mmc5.xlsx-h_all_v2022_1_Hs_symbols-Unnamed_1371
Genes (73): ACSS3, ANKRD27, ASB14, ATXN7, BCAR3, BMX, C1R, CAMK2A, CAV1, CCNL2, CDC14A, CLEC6A, CLOCK, COL18A1, DYNLT1, GARRE1, GPR68, H3C10, HIF3A, IFT20, IMP4, KAT8, KDM4A, KLF4, LDB2, LRIG2, LRRC8E, MARVELD3, NELFA, NOD2, NRP1, OR12D3, PLCD4, POMK, PPFIA2, PPP1R9B, PSMD6, RAN, RARS1, RBBP6, RHBDD1, RNF112, RPL18A, SEC16B, SEMG1, SLC66A2, SLC7A1, SMO, SOCS6, SOX2, SPINT1, SREBF1, SRI, SSB, STAM, TAF1, TAF10, TAF1A, TFRC, TM9SF2, TRIM5, TTYH3, TULP3, UCN, UNG, USP29, VAMP1, VAMP2, WDR54, WNT7A, XK, ZNF84, ZNF845

Column: mmc5.xlsx-h_all_v2022_1_Hs_symbols-Unnamed_1372
Genes (74): ACVRL1, AREL1, ARID5B, ATP13A4, BEX2, CAMK2D, CAV3, CD22, CD44, FAM161A, FBXO11, GPRASP3, GRPEL1, HAVCR2, HNRNPLL, IL33, KLHL41, KLRC4, LIPG, LRP8, MAGI2, MAP3K14, MFHAS1, MOB2, NLRX1, NOS1AP, PHAF1, PPFIA1, PRDM6, PRDX2, PSMD6, PTPN1, RANBP2, RAPGEF2, RPL19, SCO2, SEMG2, SERPINB3, SLC44A4, SLC7A2, SMPD1, SNAI1, SOX9, SPAG9, SPN, SREBF1, SREBF2, SRPX, SSRP1, ST8SIA2, STBD1, SYNGAP1, TAF11, TAF9, TCAP, TCF7L2, TGFA, TP53, TRPV4, TWIST1, UCP1, ULK1, VAMP2, VAMP7, VCP, WNT5A, WNT7B, XRCC2, XYLT1, ZBED1, ZCCHC3, ZDHHC18, ZMAT3, ZNF221

Column: mmc5.xlsx-h_all_v2022_1_Hs_symbols-Unnamed_1373
Genes (75): AP3B1, AREL1, ARL6, ARTN, BAZ1B, BGLAP, BRCA2, C1S, CALM3, CAMK2N2, CAMK4, CAMKK1, CCN6, CDC20, CDK10, CER1, COPS2, CRIPTO, CUBN, DTNBP1, FASTKD1, FATE1, FCHSD2, FSCN1, FYTTD1, FZD1, HHIP, IRS4, KAT8, KLHL12, KNTC1, MAPKAPK2, MASTL, NDEL1, PAX8, PKP4, PSMB9, PTPN2, RARS1, RECQL, RIMS2, RNF14, RPL21, RTP4, SF3A2, SLA2, SLC22A13, SLC8A2, SNCA, SOAT1, SOX15, SPG11, SPTA1, SREBF2, SRF, SRSF11, TAF12, TAS1R2, TAT, TGFB1, TMBIM6, TMSB4Y, TNFSF11, TNFSF4, UCP2, VAMP7, VDAC1, WNT10B, WNT8A, XCL2, XRCC5, XYLT2, ZNF148, ZNF300, ZNF85

Column: mmc5.xlsx-h_all_v2022_1_Hs_symbols-Unnamed_1374
Genes (74): AKTIP, ALKBH7, ARFGAP3, BCKDHA, BCL7C, BRAF, BRDT, C2, CAMK2G, CCN4, CCNT1, CCR2, CD74, CEP78, CNTNAP1, CXCR4, DUOXA1, EPG5, FCN3, FHIP1B, FZD4, IL17RC, KIF14, LAPTM5, LRRFIP1, MAEL, NCOA4, NCOR1, NOD2, ORAI2, PDF, PDGFD, PDLIM4, PIGS, PLPP3, PPP1R1B, PRDX2, PRRT1, RENBP, RPL22, RPL23, RTL10, RXFP1, SCN2A, SLC7A5, SLC8A1, SLIT2, SMG7, SNPH, SOD1, SOX1, SPAST, SQLE, SRY, STK24, SV2B, SYAP1, SYCP1, SYK, SYS1, TAF13, TAS1R1, TBX1, TF, TGFB2, TRIM8, UCP3, USP14, VDAC2, WNT11, WNT8B, YWHAE, ZNF541, ZNF90

Column: mmc5.xlsx-h_all_v2022_1_Hs_symbols-Unnamed_1375
Genes (75): AAAS, ACTN4, ACVR1B, ADAM17, BCL7B, BGLAP, BTC, CAB39L, CASTOR2, CAV3, CBFA2T3, CCL19, CD80, CDC20, CH25H, CLSTN3, CSDE1, DCSTAMP, FAM161A, FZD6, GKAP1, IFIH1, ITGA10, KCNIP4, LONP1, MMP23B, MYOCD, NCOR2, NECAB1, NTPCR, ORMDL1, PROM1, PTPN6, QTRT2, RASSF2, RBM4, RPAIN, RPL23A, SCGB1A1, SCIN, SCPEP1, SEMA3B, SEMA7A, SHARPIN, SLC10A7, SLC25A46, SLC8A3, SOD2, SORL1, SOX2, SPATC1L, SPTBN1, SRC, SRCIN1, SS18, SSTR4, SV2A, SYCE3, TAL1, TBX2, TEK, TFAP2B, TGFB3, TPP2, TRIM21, UPF1, USP15, VDR, WNT10B, WT1, YWHAG, ZMYND15, ZNF461, ZNF622, ZNF91

Column: mmc5.xlsx-h_all_v2022_1_Hs_symbols-Unnamed_1376
Genes (76): ACBD6, ADIPOQ, ALOXE3, ANKRD27, ARHGAP44, ATG3, BTG2, CALM2, CAMKK1, CBFA2T2, CCL21, CD86, CDC27, CDT1, CKAP5, DEFB109B, DNAH17, DNAJC1, DNAJC5, ERI1, FZD7, GCM1, GJA9, GNA14, H3C2, HELB, ITGA8, KAT2B, KCTD7, LAS1L, MAF1, METRN, MRPL23, MYOCD, NAT8, NDFIP1, ORMDL3, PAN2, POLDIP3, PRRT1, PTPN11, RBP2, RET, RGN, RIPOR2, RND2, RSPO3, SLC9A1, SLITRK6, SOCS1, SORD, SOS1, SOX3, SRC, SRF, SSTR5, SSX1, STAT1, SYK, TAF11, TBX1, TBXA2R, TERT, TFE3, TGFBR1, TPSAB1, TSLP, TXN, UGCG, VEGFA, WNT11, XRCC5, YRDC, YWHAH, ZNF585B, ZNF99

Column: mmc5.xlsx-h_all_v2022_1_Hs_symbols-Unnamed_1377
Genes (75): ACP4, BCKDHB, BID, BRAF, BRCA1, BRDT, C3, CALM3, CARD9, CAV1, CCND1, CD9, CNTNAP4, CUL5, DAZAP2, DCUN1D5, DDO, DRC9, FADS2, FOXP2, FTO, FZD8, GPRC5A, H3C3, HAMP, IL1R2, KIF14, LDB1, LINGO1, LRRK1, MAP3K7, MCFD2, MOSMO, MSC, NDEL1, NEURL1, OR5AC2, PDE5A, PPP1R14A, QTRT1, RAB6C, RBM8A, RFC1, RPL24, SLC25A46, SLC2A10, SOAT2, SORL1, SOX4, SOX9, SSNA1, STAC, STAT2, SUDS3, SYT1, TBL1X, TBXAS1, TENT4B, TFF1, TFR2, TGFBR3, TOX, TRAF3IP3, TUBA4B, UROS, USP3, VHL, VMP1, WNT2B, YIPF4, YWHAZ, YY1, ZNF222, ZNF282, ZNF592

Column: mmc5.xlsx-h_all_v2022_1_Hs_symbols-Unnamed_1378
Genes (72): ACTL6A, AP3B1, ARL6, BPGM, CAMK2B, CCDC51, CD33, CDC34, CDC42, CHST8, CLPP, CUEDC2, CYP7B1, DDOST, DOCK8, DRC7, DUSP16, EIF3C, FIZ1, FZD9, GCM2, GPR37L1, H2AC18, HNF1B, HSP90B1, IRX3, KCNH6, KEAP1, LDB2, LPIN2, NHERF1, OR11H1, PER2, PHF6, PIEZO1, PLXNA4, RAD54L, RBM8A, RBP1, RBP4, RECQL5, RFC2, RPL26, SDCBP, SFPQ, SGK1, SLAMF7, SLC19A3, SOS1, SOX9, SRPK2, SS18, STAT3, STC1, TAF1, TAP2, TBP, TFF2, TFRC, TGM2, TNKS, TNKS2, TYRO3, USF1, VIL1, VPS25, WNT9A, YBX3, YIF1B, YWHAZ, ZIC3, ZNF121

Column: mmc5.xlsx-h_all_v2022_1_Hs_symbols-Unnamed_1379
Genes (76): ACOD1, ADIPOQ, BCL2, BHLHE41, CAV1, CD3E, CDK1, CXCL12, DPF1, DUOXA1, DYRK3, EIF2AK3, EIF3D, EXOG, FCRL5, FIBCD1, GALNT17, GRIP2, H2AC19, HAND1, HMHB1, KLF4, LBH, MAML1, MED25, MON1A, NARS2, NEXN, NUDT16L1, OR4F17, PAQR8, PKMYT1, PRAM1, PRAMEF33, QKI, RBP2, RBX1, RFC4, RNF112, RPL27, SAFB2, SECISBP2, SF1, SLC10A1, SLC12A6, SLC25A32, SLC35G2, SOX1, SOX10, SPINK1, SSR1, STAT1, STAT4, STIM1, SYNJ1, SYT3, TAF2, TARBP2, TBX2, TFF3, TGFA, THBS1, TNFSF11, TRAF3, TRIM21, TRIM64B, TTYH3, USP17L19, VAMP4, VCAM1, VIP, WNT9B, ZBED3, ZNF124, ZNF764, ZNHIT3

Column: mmc5.xlsx-h_all_v2022_1_Hs_symbols-Unnamed_1380
Genes (74): AAAS, AKT1S1, BOC, BRCA2, BRSK1, C4A, CAMK2D, CASK, CBLB, CDH1, CEP170, DDR1, EEA1, EFTUD2, FAM111A, FCRL4, FOXQ1, GGPS1, HTRA3, IST1, KLHL25, KRT38, METTL16, MPIG6B, NCOA3, NEXN, NR0B2, NRIP1, OR4K15, RAPGEF2, RBP4, RDX, RFC5, RPL30, RUNX1, SEC11C, SH3BP5, SLC10A2, SLC44A4, SLC7A5, SOX11, SOX9, SPTBN1, STAT2, STAT5A, STK11, SYDE1, SYTL1, TAF4, TBX5, TBXA2R, TCF7L2, TCHP, TEFM, TFR2, TGFB1, THOC3, THPO, TRIM41, TRIM49C, TRIP12, TRPV1, UBE2B, USP15, USP17L22, USP17L4, VGF, VNN1, YWHAG, ZBED2, ZBTB22, ZBTB35, ZFP36, ZP4

Column: mmc5.xlsx-h_all_v2022_1_Hs_symbols-Unnamed_1381
Genes (73): ACTB, ACTN4, BLTP1, BOC, BRMS1L, C4B, CD1E, CDC27, CDYL, CEP57, CUL7, DYRK2, ECHDC3, FGF23, FRMD5, FTO, KCNE2, KRT37, LPXN, LRP8, LZTR1, MARCO, MYADM, NCK2, NFKBIZ, NKAP, OR8J3, PCYT1B, PKMYT1, PRAMEF19, RCVRN, RELA, RIMBP3, ROCK2, RPL27A, RTBDN, SARNP, SCARF1, SDHD, SEPTIN7, SKAP1, SLC11A1, SLC38A1, SLC46A2, SOX10, SOX15, SPHK1, SRC, SST, SSTR5, STAT3, STAT5B, STK24, STX1A, TAF5, TBX6, TFRC, TGFB1I1, TIAL1, TRIM56, TRMT10A, UBE2D1, USP17L17, USP9X, VAMP3, VIL1, WFS1, YWHAH, ZBTB47, ZDHHC6, ZEB1, ZFP37, ZNF132

Column: mmc5.xlsx-h_all_v2022_1_Hs_symbols-Unnamed_1382
Genes (72): ADAMTSL2, AZI2, BRDT, BTG2, BTK, CA2, CALR, CAPN3, CD36, CDC73, CDK1, CDY2A, CLSPN, CUL3, ESS2, EZR, FASTKD3, GPR101, HPS3, ITGA10, KRT36, LLPH, LY6D, MAP3K13, MAP3K21, MAPK8IP1, MKKS, MRPS25, NDFIP1, NIPA2, OASL, OR8J2, PIGQ, PPIG, PRAMEF20, PTPRC, RDH5, RET, RHEB, RIPK1, RPL28, RRP9, SARNP, SLC12A2, SLC25A22, SOX12, SP1, SRMS, SSTR1, STAT4, STAT6, STX4, STX7, SYTL4, TAF6, TAOK2, TBX15, TGFB2, TGFBR3, TIAM1, TMSB10, TSG101, TUBGCP6, UBAP2L, UBE2D3, USP17L21, USP3, WNT1, ZBTB14, ZNF133, ZNF235, ZPR1

Column: mmc5.xlsx-h_all_v2022_1_Hs_symbols-Unnamed_1383
Genes (69): ACTL6A, ACTN1, ARHGAP12, ARHGEF2, AURKC, BRAF, CA7, CAMP, CAPN2, CAPN5, CD36, CHAC1, CHST10, CPTP, CRADD, CREB3L1, CXCR4, DHX16, DST, FIGNL1, GPR68, GRK1, HDAC9, HOOK3, ITGA8, KLHL21, KRIT1, LOXL4, MIEN1, MMP25, MTERF1, NCK2, PICALM, PTPRD, RENBP, RFX3, RPL29, RUNX3, SLC12A3, SLC22A16, SP1, SSTR2, STAT5A, STXBP1, TAAR8, TADA2B, TAF7, TCEA1, TCP1, TDO2, TGFB3, TGM2, THRAP3, TIMP3, TMEM163, TMEM53, UCHL1, USP17L20, USP17L3, VIM, WNT5A, XTBD1, ZEB2, ZFP36L1, ZGPAT, ZIC2, ZNF134, ZNF561, ZNF804A
